Paper: PMC12141979
Source: Rummagene, which extracts columns of genes from supplementary tables. Genes are given as human symbols even where the study used another organism, and not in the table's order.

Column: IJC-157-573-s002.xlsx-Table_S3a-Table_S3a_DEG_with_the_dearseq_associated_p-value_between_PETneg_and_PETpos
Genes (924): TMEM158 ZNF563 SNX7 HELZ2 NFYC CBY1 GJA4 BHLHE41 SMTN CYB561A3 KIAA0319L ICAM3 CD53 ITGA1 CSRP3 RBMXL1 AP1M1 RIIAD1 NDUFB2 TAOK2 LPAR5 LRRTM1 NOC2L XYLT1 WASHC4 LY86 GPSM1 SOX17 CD300C PIWIL4 ERI3 FAP CDKL1 ZNF197 TMEM38B FBXO22 MRPS15 OGFOD3 CELSR3 NDUFS5 FBXL8 BLTP3B SLC60A2 GPR85 TEX30 CLVS1 DGKH TM4SF18 CARD11 NFATC2 SLC35A5 UROD KCNJ11 IL5RA PCED1B GLTPD2 MTFR1L KIAA0408 PUS7L FGF8 SLC36A4 PRPF38A IBA57 VRTN GSTT4 CCM2L SLC2A13 LSR TNS4 NOL9 PTBP2 SYNDIG1 YPEL4 NFIA TRIL SERPINA10 PLEKHA6 KDM5C CKAP5 LRRC17 ADPRS NUDT15 CAMSAP2 PLXDC2 PILRA FPR1 ACADM MYCT1 SPIN4 RNASE6 FOXP1 LIMCH1 TOE1 ANGEL2 TOMM70 RGS10 STARD8 ADAP2 NECAP2 DHRS9 DOHH KIAA0586 TCAIM CCNL2 ALG14 GRID2IP ZNF891 NPHP4 VWC2L ZNF576 C19orf53 ZBTB20 CCDC146 GSTM2 APC2 HCFC2 SVBP JMJD7 CYP2J2 H6PD ETHE1 TBK1 APBB1IP RRAGC NPDC1 HCN4 NEU4 GNA15 CHST5 SDR42E2 ACSM5 CD86 EDA2R CSPP1 INTS11 SLC25A33 SLC27A3 OPTC RAC1 IRF2BPL KLF2 TXLNA RAB39B RLIM ACE CHORDC1 MNX1 GEN1 BLNK STK16 PARK7 PEPD SRP14 HMGCL LHFPL5 ALK TMEM121B RIT2 NDUFS1 PCDHGA10 IFI27L2 PGAP1 ZFAND6 ATP2A2 LETMD1 ADORA3 TMEM52B TRIM23 NLGN3 KRABD5 DNMT1 CYTL1 HMOX2 TMC1 UBE2W GNG5 CAP1 CAPN14 GPC4 PTGS1 ZMAT3 IER5 TSPAN5 FBXW9 SHPRH WNT9A ZNF728 FOXRED2 FKTN C17orf78 MKX INTS7 NCKAP1L BRI3 DUSP19 ZCCHC17 HAP1 ZNF75D KIF16B LNX2 PODXL2 MTCL3 MED8 OAS3 SLC4A2 PCDHB15 CYP3A7 SLC26A1 CTDSPL ZNF879 LRRC42 FASN C12orf57 ATF2 MUL1 LRP4 NCKAP5L PTPN6 CIRSR HSPA13 CZIB ZFPM1 LSM14A SLC2A5 ZNF730 ZNF729 PRSS35 ITGB2 KLHL11 SELPLG SLC25A16 PLEKHH3 SPRED1 APOC2 WIPI2 TIPE2 BRK1 LPO CSF2RA GSTM4 MYOZ2 SHC3 CDK11B ADAM21 SCP2 ZNF521 EBI3 ALDH4A1 DIS3 AP5B1 CAMKMT EBNA1BP2 ID1 PTP4A2 AGO1 FRMPD1 CYFIP1 SIK2 LRRC47 LCP1 SUSD2 RAD51B KIAA1586 CEACAM21 CPA6 NDNF CHML GPHRB ARHGEF11 VASH2 ZNF852 LPCAT2 DOCK6 CASP1 ATP6V1E2 LAMTOR5 TGFB1 GNB1 PTCHD4 RNASET2 LYSMD1 FGF23 EVI2B CSF3R SERF2 DEF6 KCNK13 TMEM54 ILDR1 ZFP36L1 TOMM20 KIAA1614 EIF5B SASH3 MAP3K19 OLFML3 TSPAN32 TTBK1 UNC79 COL8A2 VAMP5 UBE4B TMEM181 PDE8A PAX5 PTCH2 TAS1R1 ZNF454 ABO PYCARD PRMT2 RWDD3 MLXIPL CTDSP1 TSLIG1 PTOV1 GCNT2 IL7 LRIG3 NEUROD2 DEPTOR KIF1B LRRC23 BCAR1 SELENOF TTC14 NOTCH4 SUSD3 CMPK1 HGS PLXDC1 HOXB7 DPY19L2 LRRC41 KRT2 CYBB RPTOR ETS1 URI1 RHBDF2 AKIRIN1 PBXIP1 DRAM2 TIRAP FER1L5 SLC23A3 PLPP3 TMEM119 SRSF4 SMIM13 BCDIN3D PPIH FBXO44 F2RL1 CCR10 ROBO4 MARS2 TEKT2 NHERF2 TRUB1 IRF8 CCDC163 CCNE1 LCMT2 ZNF626 PSG2 COL2A1 ITGB5 ZNF737 ATAD1 SHISA9 ERO1A ZNF727 COL11A1 ZNF254 CFAP210 CYTH4 OLR1 TMEM222 EXOC8 HSPA4L HAVCR2 C12orf75 RASAL3 HARS1 WFIKKN1 NPR1 C5orf63 GPR179 ITGAM ETV7 ZNF557 ZNF555 ARL14EP SF3A2 PIGV ZNF791 LRRC1 GALR1 APBA3 WIPF2 CDH5 ARHGEF15 COXFA4L2 GRPEL2 MRPS30 TREML1 KIAA2013 RPGRIP1 TMEM167B FBXL7 ZNF680 LYPLA2 PCDH1 ASB16 PIKFYVE TMEM53 KIF3A PARVG SLC35F1 FCGRT TRIM35 CEP131 LILRA1 TERT SOCS5 CTSH ZNF362 DGKG GNAI3 CACNA2D2 CEP295 INSL5 ALDOB SPINT1 TLR5 TRIM52 TMEM50A PLPPR2 FIS1 LAIR1 CDKN1A LSM10 ZNF691 TIMM10B LRRTM2 TRAPPC5 ZDHHC13 MSRB2 SANBR ZNF724 TXNDC12 PCDHB12 CCDC102A B3GALT6 RORC TUSC1 ARMC5 FLRT1 FANCM TBXAS1 MPZL2 ZFHX2 PRDM16 ZNF675 TMEM156 CASP12 TMSB4X SPRED2 ZNF782 WWOX AASDHPPT SEMA6C IGSF1 SPIN2B LPXN XKR5 PITHD1 GDAP1 ABCG1 KIAA0825 ZNF43 TRIM45 NOS3 PRKCD CPEB4 SKAP2 CER1 GMFB FUOM TREM2 BDH2 LAMTOR4 C1orf122 ONECUT1 UTP25 NCF4 ZNF335 BUB3 VGF LPCAT1 RRM2B ACY3 HOOK3 H2AB1 DERL3 NUFIP1 ALOX5AP UBE2O CX3CR1 OR52E2 TMA7 P3H2 IGHMBP2 CARMIL3 HDAC1 TRIM9 ZNF157 ZNF333 THAP3 NTNG1 TEX13D YAP1 ANKRD27 PRDX6 CCR1 LAPTM5 PSMG4 C11orf58 LRPPRC MYOM2 ZNF257 NFATC1 SNRNP40 LZIC OR52A5 VPS53 MFN2 TMEM59 TMC8 ESRRA RNF149 CAPZB CD33 AFAP1L1 BTN3A2 CNIH1 PEF1 LONRF1 C19orf18 OAZ3 HCST PRRG3 INSYN2A KCNH7 VAMP3 UBA5 SLX9 DNAJC8 SAG DOCK8 FAM76A PRR15 VPS13A CSRNP2 EXOSC10 IFT25 CTNNBIP1 TMF1 DIPK2A TLR10 TRNAU1AP LST1 AGXT2 TYROBP ZNF486 NUP58 DFFA H2AC7 ZGPAT CD300A PLD2 OSBPL5 PIH1D1 BPIFB2 FOXA3 RAP1A TEX10 ARV1 OST4 LGALSL AOAH HCAR1 WASF2 ANK1 GCM1 ZNF519 ABCG2 GMFG DCD SDHAF3 POMGNT1 NUP210 TRPC3 C3 SALL1 RAI1 EPAS1 FDXR SLC16A7 RXFP4 CRYZ SCARF1 NADK GPATCH3 ADRB2 P2RY13 CSF1R PTPRJ MAP1S TMEM39B MRPL20 GPR155 IKZF1 SLA MAF SPRY4 LIPJ SSU72 ARHGDIB CYYR1 E4F1 LMBRD2 RNASE3 GJA1 BLK CSPG4 UBXN11 AGTRAP LRTM1 SPATA6L GLRA1 ARL11 KDR FLT4 CASKIN2 FXR2 RDH13 BTK ANKRD61 TUBB8 CEP290 CCL20 SLC16A10 SLC5A4 C1QB CDC42 RASA2 DAD1 PPIE FBLN7 SELENOI PIF1 AK2 LITAF IGF2BP1 MIER2 GPR158 ODR4 ESX1 HP1BP3 AMOT ABTB2 GRHL2 PPARGC1B SYK VAV1 SNRPD2 PARD6B ZCRB1 ZNF99 PIK3CD TRNT1 PDE12 DOCK7 KIF26B GLYATL1 NFKBIB LEPROT SLC1A5 ZNF564 KANK3 IL1A PVRIG CBARP ZNF253 C6 DEFB134 RPP14 ZNF669 ZBTB8B PTGIS ERICH1 SPATA31A5 OSCP1 NUCB2 FBXO28 DUSP6 KLLN PLS1 AGK CEMIP2 SLC35C1 KIAA1143 RASSF8 AMZ1 PEX26 CBX4 L1CAM GTF2F1 QSOX1 CYP2C19 APPL1 PCDHGC4 PCDHB13 ADGRL4 GALM OSBPL8 GMPS GAGE10 TRIM72 OR6J1 HYI ZNF98 UQCC1 SLC38A11 GALNT16 PEAR1 TXN SPIN3 MICOS10 ATP5PB SLC9D1 EFCAB14 KLHL5 PHRF1 PTPN9 CEP76 COLEC10 ATP6V0C FAM9B CCDC188 TMIGD3 ACADVL DRC7 VPS36 IPO7 STX6 CREB3L1 ESRRG TTYH3 KLHL31 CHRNB4 DPH2 MMP24 ASAP3 GPS2 C9orf78 BSDC1 ASB14 SPRY3 SNAPC3 PDGFA NPIPA9 TLR7 CYP24A1 PHF13 VCAM1 DOCK2 SPRYD4 TMEM63C LEPROTL1 PLEK CSTPP1 ATCAY SPDYE5 TNKS ARLN GPR4 AHCYL1 LAMA5 NABP1 GDPD2 IFNAR1 FOXK2 PSENEN TRIM67 SPDYE2 AVPR1A MED7 CSDE1 EXOC3L1 ADAM28 DELE1 G6PC2 CMTM7 ATP6V0B SYCE2 TCP11L1 SPINK6 MTMR9 MPP3 SYF2 EVI5 UCHL5 TRAPPC3 LRMDA DAPP1 FAM171A1 EPN2 TDRKH SLC22A2 ACTB IFI44L PLCB2 PTPN14 AKAP3 RAB9B B4GALNT2 RTL5 ETV4 DMAP1 PPM1N TTC4 NCR3LG1 LAT2 LIMD1 ZNF674 NADK2 CMTM2 DZIP3 TM2D1 IGFBP4 ADCY6 SHMT1 VRK3 B4GALT2 BRPF3 PPFIBP2 STRIP1 INVS SCUBE1 ZBTB48 UBXN8 ANKRD36C SAPCD2 TSPAN13 MECR POLH ZNF492 SPATS2L KCNE4 SMYD4 SLX4 SHROOM2 REXO2 TLX1 BIN2 PHGDH DIPK1A FLVCR1 RGS17 MAB21L1 MADCAM1 PTAFR PLIN3 SZRD1 STXBP2 DHRS3 NEU3 P2RX6 TMEM147 HHLA2 WASHC2A FCGR1A IL16 HPD PPP1R14C VCPIP1 ARL14 GFM1 TPGS1 MKNK2 SMOX SCO1 DPPA4 KDELR1 GJD3 NDP PHLDB3 AKR7A2 PRXL2B ANKRD36 MBLAC2 HMGN2 SRSF11 NEURL2 ECD POLE4 HCK UNC80 POLR2I MTCL1 NOSTRIN AIF1 ALOX5 PLD4 CENPS PTGIR TBC1D2B CACNA1A MRPL51 TFAP2C FBXO42

Column: IJC-157-573-s002.xlsx-Table_S3b-Unnamed_1
Genes (13): MATN2 VWF ARHGAP36 HP GNG12 CSPG4 NAGLU PI16 TNC ADCY8 VCAN TTYH1 SORD

Column: IJC-157-573-s002.xlsx-Table_S3c-Table_S3c_Top_DEG_between_Astrocytoma_and_Oligodendroglioma_and_their_dearseq_p-value
Genes (140): PRXL2B TRIM67 ABCG1 SLC14A2 SPINT1 PTCHD4 CENPS FAM13C IFT25 DHRS3 LAMTOR5 ADAM8 MFN2 PPFIBP2 C11orf58 PTPRJ ZCCHC17 RBM19 RASA3 PCED1B UTP25 SLC9B1 KCNK13 ANGEL2 CNIH1 LPO TSPAN32 PIKFYVE LRP4 HCFC2 ALOX5AP TTC4 CSF1R SPRYD4 MRPS15 NCKAP5L PCDHGC4 PLPP3 PTGFR C6orf132 TMEM68 SF3A2 DNAJC8 EPAS1 PEF1 LSM10 KDM4B NCOR2 TMEM234 CISD3 VPS4B GNA15 GNG12 UEVLD TNKS CGB3 RASSF2 EBNA1BP2 OPTC RNASE3 RNASE6 ZNF333 CEACAM21 EPN2 JMJD7 SDHB HIP1R SVBP OSBPL5 ODR4 TNK2 TRAPPC3 ETV7 TMEM45B TIRAP CYP3A7 SLC26A1 ATP6V0B ZMAT3 BLK AQP6 USP47 RHBDF2 FBXO42 EDA2R PSG11 SLF2 ARHGAP9 ATP5PB BCAS2 GPATCH2L VAPA TCHP GEMIN7 UROD MAF COQ6 MDM2 WFIKKN1 ACADM MYO3A FDXR SLX4 KCNJ11 MTFR1L SSU72 SUSD3 ZBTB20 GRID2IP CAP1 ARL14EP HCST CYTL1 ZNF595 ERI3 PHYHIPL TMEM53 CDKN1A APC2 DEFB134 TBC1D32 PUS7L NFYC AMZ1 CAPZB KIAA2013 GFRA1 CCNG1 AKR7A2 MICOS10 MTOR SERTAD3 MED8 RAB3IP ABTB2 PHRF1 LYPLA2 LONRF1 RIIAD1 ID1

Column: IJC-157-573-s001.xlsx-Table_S5a-Table_S5a_Genes_always_found_by_RF_to_be_associated_to_recurrence_risk
Genes (9): RUNX3 SCRT2 CABIN1 ANKRD20A1 PCDH20 TKFC SLC17A8 SLC22A11 KRT19

Column: IJC-157-573-s001.xlsx-Table_S5b-Unnamed_1
Genes (15): ASPA RAB5C SMPD1 ATXN10 GNPTG ACSF2 CYB5A EIF4H ITGA3 ACADSB NAP1L4 PDK2 NCAM1 SNTA1 ITGAV

Column: IJC-157-573-s003.xlsx-Table_S8-Table_S8_Known_functions_for_the_genes_and_proteins_involved_in_the_signatures
Genes (6): ATXN10 RUNX3 NCAM1 ITGAV KRT19 EIF4H
